Paper: PMC11192085
Gene lists read by software from the paper's tables and supplementary files (Rummagene). Names were converted to human gene symbols, whatever the organism studied; row order is not kept.

Column: sciadv.adn0014_sm.pdf-3-Target_gene
Genes (8): ATF4 HSPD1 ASNS ATF5 HSPA9 PCK2 ATF3 PSPH
